Gene lists read by software from the paper's tables and supplementary files (Rummagene). Names were converted to human gene symbols, whatever the organism studied; row order is not kept.

Genes (39): AKT1 ALK APC ATM BRCA1 BRCA2 CDH1 CSF1R CTNNB1 ERBB2 ERBB4 FBXW7 FGFR1 FGFR2 FLT3 GNA11 GNAQ GNAS HNF1A HRAS IDH1 JAK2 JAK3 KDR MLH1 MPL NOTCH1 NPM1 PDGFRA PTEN PTPN11 RB1 RET SMAD4 SMARCB1 SMO STK11 TP53 VHL
Column: HED-38-E1625.nxml--Technology
Caption: was referred for molecular profiling after progressing on 3 prior chemotherapies and localized radiation (cisplatin/**5**)  Select molecular profiling results for head and neck squamous cell carcinoma case illustrationPGPSPARCTLE3TSTOPO1TOP2AAPCTP53

Genes (51): ABCG2 AKT1 ALK APC AR ATM BRAF BRCA1 BRCA2 CD274 CDH1 CSF1R CTNNB1 EGFR ERBB2 ERBB4 FBXW7 FGFR1 FGFR2 FLT3 GNA11 GNAQ GNAS HNF1A HRAS IDH1 JAK2 JAK3 KDR KRAS MLH1 MPL MT-CO2 NOTCH1 NPM1 NRAS PDGFRA PGP PIK3CA PTEN PTPN11 RB1 RET SMAD4 SMARCB1 SMO STK11 TLE3 TOP2A TP53 VHL
Column: HED-38-E1625.nxml--Unnamed_0

Genes (6): APC PGP SPARC TLE3 TOP2A TP53
Column: HED-38-E1625.nxml--Test

Paper: PMC5063170
